Paper: PMC12576477
Source: Rummagene, which extracts columns of genes from supplementary tables. Genes are given as human symbols even where the study used another organism, and not in the table's order.

Column: zookeys-1256-293_article-153772__-s002.xlsx-Suppl_Table_S16-Unnamed_4
Genes (422): SSH2, NADK, GPR139, DLGAP3, CAMKK1, MSTO1, TNRC6B, GLI3, PDZRN4, ZNF608, POMT2, TMPRSS4, SLC4A8, THG1L, ROBO2, GTF2E1, FTCDNL1, ZNF142, CARD8, ITIH6, CHRNE, SSTR5, MAPK6, STYK1, TUBGCP2, TFAP2A, EPS15, FAM124B, COL28A1, NAT9, DCAF11, TJP3, ARAP1, SHISA8, RIBC1, NUDT22, PPP1R42, ADGRB1, METTL15, NDUFAF6, COL11A1, HOOK3, LIN9, PDCD6IP, DLK1, SEH1L, RHBDL2, PDE6A, ZC3H3, ERBB3, SMOC2, NPM3, ADGRB2, ERICH1, VWA2, ERCC5, CDC42EP4, DUS1L, RASGRP2, ACAN, TRIM67, METTL4, TM9SF2, TEAD3, NISCH, ASB13, LMOD2, SCAP, TDRD5, PDE3A, DLX1, KHDC4, RBKS, GDPD3, GRIK3, KIF26B, MVB12A, MSH4, FOXN2, ANKRD13C, MMAA, ARL15, MYSM1, RSBN1, ESPN, ETV1, KCNH8, PPFIA1, RECQL5, NFKBID, KNDC1, ANO1, TKFC, MTMR4, PHACTR2, PKD2L1, TNFRSF19, MED6, CDK11B, NOM1, CSTF2, PLEKHA1, CNTN1, PLVAP, HGFAC, OAZ2, FOXP1, PITX2, TSHB, AFAP1L1, CCDC174, SYCP2, CFAP74, EXD3, KRT222, MAGI1, PTGES2, ARB2A, CFAP44, GABRQ, HPSE2, MAGI3, JOSD2, NHSL3, SRGAP3, MALT1, BCOR, FAM221A, DLG2, IGF2BP3, CENPL, KIAA1549L, KATNIP, SSH1, PLCG1, ZFYVE16, ALK, MADD, SLC12A6, RIN3, HORMAD1, CTDP1, TSLIG3B, MINDY1, TRNAU1AP, SCARA5, CSRNP2, FBXO46, UNC50, KANK1, MAG, TPTE2, LMAN2L, ANKFY1, HCLS1, ICA1L, CA8, CFAP210, TTC38, GNE, GOLGB1, EPHA3, SLK, CFAP97, AIFM1, PELI3, ZNG1A, MRM2, ARL16, TFAP2D, CTU2, ARHGAP18, MTMR7, NME9, PIGA, EYS, HCN3, RNF113A, SRCIN1, METTL13, SLC5A5, LYL1, ADAM19, SLC6A9, THUMPD1, SPECC1, UNC80, RARS1, DYSF, VWC2, SAMD12, TMEM101, AAK1, WDR31, SP3, BNIP3, TDRD6, PCDH9, ABLIM2, FGD3, MYOT, JADE1, RDH12, CLDN10, JHY, SYT15, LHX3, PPIG, TOM1, TECTB, MTRR, USP19, GRIN2A, GABRP, CA12, CADPS2, PSEN1, ADAMTS3, FSTL5, ATAD2B, PROM1, EPS8L2, MYT1L, GLT1D1, AFAP1, AIFM3, NEIL3, IQCE, NAA30, TACC1, NUMB, CHRDL2, LEPR, SHOX2, TET1, KHDRBS2, IL10RB, TPP2, SYNJ1, TMEM231, PCYT1B, THUMPD2, IDO2, PLCB2, ADAD2, DLGAP4, DNAI3, WHRN, PLCH2, SLC6A16, ADAD1, FANCC, SLC13A3, MCF2, CYP27B1, MIDN, KMT5A, IRAG1, UNC79, AK4, LIN28B, ABHD16A, COLEC11, ROBO1, KCNQ3, BIN2, CPLANE2, ANO10, UNKL, RNF220, PDZD2, BRPF3, MRPL9, ADRB3, ALDH7A1, CBX1, CCDC125, LMAN1, USPL1, AXDND1, HARS1, DBN1, CLN3, SYT12, MLXIPL, LRRC49, TENT5C, ALG2, TMC1, RNFT2, MID2, SORCS1, SHROOM4, CFAP119, GUCY2F, TRIM36, ADA, PKIG, TMCO4, PHLDB2, LTBR, PMP22, ZNHIT3, ALKBH5, PDE10A, ZNF536, RPAP1, AQP12B, AQP10, TAB3, ADCY3, SYT16, POLR2A, C8orf76, C1orf116, R3HCC1, SDC2, GGNBP2, DISP3, PIBF1, CLIP2, NEDD4L, KHNYN, BORCS6, DISC1, SOWAHB, GLRX2, CBLN4, RIPOR1, NKX2-2, E2F3, ST3GAL2, OLAH, TMEM182, ADD1, KIF16B, EXOC7, TNF, TAF1A, IQGAP3, ARHGEF33, SLC1A4, AGBL5, ABL2, TP53BP1, SCAMP4, TNFRSF25, FCHO2, ATP5PF, PGRMC1, DDX28, ADAMTS17, FRMD4B, RCE1, CUL9, CYB561, LPP, TATDN3, TASP1, VWDE, NCOA6, DMRT3, CLMP, ESRRG, CCNG2, BNC2, SNTB1, QTRT1, SAMD4A, STK16, PPP2R3B, SLC38A6, PLEKHG4B, TMEM9, TCTN1, NT5C1A, AGTPBP1, RNF25, ROBO3, PIP5K1A, RAB11FIP4, SLC43A1, CENPI, GORASP1, FOLR1, CDC14B, SLC35F3, FHIP1B, LRCH4, GRIN2D, DYNC2I1, CAST, RALGPS2, ADAMTS7, CYP17A1, ADAMTS18, EVC2, GXYLT2, ARHGEF11, PRR5, CHAT, AVL9, CALCR, ATXN2L, SPIRE2, WDFY2, SIX3, SNX8, MYBPH, SLC39A10, BCL2L1, SLC16A6, MDGA1, LRP3, ZFAT, KIF13B, PARP4, PCGF3, PLAU, MAGI2, ITPRIP, ZNRF1
